Paper: PMC13788589
Gene lists read by software from the paper's tables and supplementary files (Rummagene). Names were converted to human gene symbols, whatever the organism studied; row order is not kept.

Column: mmc1.xlsx-Table_S7-Table_S7_Prespecified_HDL-associated_genes_included_in_the_targeted_molecular_analysis
Genes (8): PON1 APOA1 HPR APOA2 CLU APOC3 APOC2 APOM
